Paper: PMC13707455
Gene lists read by software from the paper's tables and supplementary files (Rummagene). Names were converted to human gene symbols, whatever the organism studied; row order is not kept.

Column: v1.xml-Table_1-Genes
Genes (6): CD74, FKBP5, HSPB9, MT-CO1, MT-ND1, RPS12
